Paper: PMC5512764
Source: Rummagene, which extracts columns of genes from supplementary tables. Genes are given as human symbols even where the study used another organism, and not in the table's order.

Column: 12955_2017_Article_718.nxml--Domains
Caption: construct validity for the “Dry Eye Impact on Daily Life” module was good (Table **4**)  Rotated factor matrix of the Dry Eye Impact on Daily Life module (promax method)1Impact on Daily ActivitiesB2B3B4B5B6B7Emotional ImpactC2C3C4C5C6C7C8C9C10Impact on WorkD2D3D4D5D6D7
Genes (14): C6, C5, C2, C4A, C12orf57, DIO3, C7, ACKR2, DIO2, MAB21L3, C9, CD80, C3, PLEKHM1
